Paper: PMC3350384
Source: Rummagene, which extracts columns of genes from supplementary tables. Genes are given as human symbols even where the study used another organism, and not in the table's order.

Column: 1471-2407-12-75.nxml--Gene_Symbol; 1471-2407-12-75.pdf-28-Gene_Symbol
Caption: metabolic pathways as well as those appeared in KEGG and Ingenuity network analysis (Table **2**)  A summary of confirmatory qRT-PCR analysis of selective genesBTG2DAPK2GADD45BSATB1ABCA1B3GALT4PTENCCT3DKC1HSP90AB1MYCODC1RRM2DDB1HN1ILF2RANBUB3USP14ATRACLYTSC2CDK1SPPL2ATUBG1EHHADHCYP4F2STARD8UNC13APPAP2A
Genes (30): PTEN, MYC, ODC1, EHHADH, PLPP1, DKC1, CCT3, SPPL2A, ACLY, DDB1, ILF2, DAPK2, B3GALT4, CYP4F2, ABCA1, BTG2, ATR, HSP90AB1, USP14, UNC13A, SATB1, TUBG1, GADD45B, STARD8, TSC2, RRM2, JPT1, RAN, BUB3, CDK1

Column: 1471-2407-12-75-S5.DOC-0-Gene_Symbol
Caption: +/- 0.6 in at least one dataset for a pilot test. Since previous study [24,2**5**]  Additional file 5Table S5. Genes in p53 pathway following primary correlation analysis. The twenty nine p53 regulated genes were screened following a pilot, less stringent correlation criteria (PCC +/- 0.6; binomial coefficient as 1). Predicted correlation in datasets was shown  Click here for file
Genes (24): PCNA, VDR, PERP, MLH1, CCNG1, CDC25C, HSPA8, DNMT1, TNFRSF10B, NDRG1, GYPC, FANCC, PMS2, PPM1D, FEV, PIDD1, SH2D1A, YWHAQ, HRAS, MMP2, THBS1, BIRC5, EFNA1, FXYD3

Column: 1471-2407-12-75-S4.XLS-Sheet2-Unnamed_0
Caption: correlation coefficient (PCC) was conducted on the defined (REGγ differential expressed) datasets (Additional file **4**)  Additional file 4Table S4. Information of 13 datasets for correlation analysis. The "Critical Value for test of PCC in two tails" is variable depending on sample size of each dataset. The "Top % selected" was arbitrarily set  Click here for file
Genes (560): ZWILCH, KPNA2, PCNA, NELFCD, PSMD14, SRSF1, CACYBP, PSMB5, RCC2, STRAP, HMMR, NOB1, SYCP1, FARSA, BTNL3, DHCR7, MRPL15, NAA15, DDX21, HNRNPM, HACD4, TRIM27, RNASEH1, AZIN1, MRPL45, P2RY14, MAD2L1, SSRP1, TIMMDC1, DNTTIP1, NFS1, PGM2, DCTD, TMEM147, SATB1, SUPT16H, CTPS1, XRCC5, HSD17B11, COPS8, NUP188, NUDC, RCN1, SLC22A23, RANGAP1, GSTM5, CKS1B, GORASP2, DYRK4, PLAA, VEGFD, ELMO1, ANLN, PTPN11, SACK1D, ETS2, EIF3B, PUM3, COX7A1, PHF19, CCT3, LAS1L, AP1S3, CDC25B, CNOT9, PSMD8, PPA1, CIPC, GPATCH4, FBXO5, AIMP1, ENTREP1, MRPL37, SLC39A6, MET, UBAP2L, CNPY2, NOP58, NUDT5, CPSF6, ACP1, POLDIP2, PPIF, NUP37, ABCE1, CD160, LAPTM4B, POLR2K, TNFRSF12A, SPIB, MYOT, PSPC1, PER3, MRPS15, MECOM, PBK, PRKAB1, FOXF1, POLR1F, SYNPO, MTHFD1, PLEKHA3, UTP18, PITPNB, HARS1, NDE1, DNAJA3, TNFSF10, ECT2, EIF2S1, TUBB, PSMD4, NSF, DIMT1, MZT1, OGFOD1, ADK, UBE2A, XPOT, IARS1, WDR77, DDX28, CCNH, UTP11, R3HDM1, YAP1, SRP72, PSMD12, MRPL36, PHB1, RFC3, MKRN1, ASCC3, TP53RK, NAT10, TOMM5, SERBP1, ABCF2, DKC1, ARHGAP6, DARS1, PSMA1, MTFR1, PAICS, SRSF7, MSH2, PSMC2, DONSON, DDX27, FMO2, CKS2, MRPL57, NUDT21, PBLD, YTHDF1, RPP40, PRMT5, RABGGTB, DTL, IL10RB, TKT, NOP14, RNASEH2A, EIF4A3, NSMCE1, NKRF, PFDN2, FXYD1, LRRC59, NRDC, WDR5, MRPL3, FLVCR2, MCM3, MTHFD1L, CENPN, SUV39H2, MAD2L2, NOL11, APRT, RRS1, LARS1, KIF2A, TBC1D16, COPS6, UQCC2, GEMIN5, SET, PTPMT1, DCAF13, TBC1D7, DCUN1D5, NOC4L, SLC25A32, RRP15, PSMB4, ZNF207, NUP205, UBE2M, VPS25, MEMO1, CCNA2, CALU, COX20, GCLM, CREB1, EIF3I, CDKN2B, CEMIP, TAGLN2, PRDX1, NOLC1, EFTUD2, DAP, GGTA1, TSR1, HSF1, MRPS30, TSLIG3A, MCRS1, PREB, BUB3, MRPS7, NUP93, MOGAT2, UBE2N, U2SURP, TFB1M, GNL3, STOML2, TPD52L1, PDRG1, ABCC1, PSMB7, UTP14A, RFC5, DPEP1, GRSF1, SRPK1, DDX19A, PTRH2, GGCT, DHX29, NSDHL, DDB1, PDCD2L, RFC2, RHEB, CHEK1, AFF1, CHCHD6, DDX47, PITRM1, KIF2C, H3C6, PGAM5, GART, RRP9, SEC23B, FLAD1, HSPA9, YARS1, RLIG1, YME1L1, CYFIP1, PHLDA1, SSB, TIMELESS, CHGA, HACD3, TPD52, SMARCC1, WDR12, SFPQ, MTERF3, HDGF, P4HB, SYNC, NT5C2, ENTR1, EXOSC8, BID, SYNCRIP, KPNA4, DDX18, COXFA4L3, ADRM1, PZP, SNRPF, CEP78, ATXN10, HILPDA, POLR1H, RACGAP1, TEAD4, RBM28, TNFAIP1, DDX56, YWHAQ, NCAPG, DRG1, YRDC, TINCR, PRC1, LRPPRC, EMC8, TNS2, POLB, MRPS12, EIF3J, TCP1, PSMB1, PNPT1, GSPT1, TESK2, TARS1, RTCA, ZNF575, SCFD2, CLDN2, CHAD, CEP55, TIMM17A, ZC3HC1, UGT2B7, PTBP1, GLO1, RPAP3, SOS2, PRPSAP2, PGK1, UBE2I, PRPS1, MBOAT1, NTMT1, HYAL1, RPL8, PRPF40A, MCCC2, SUV39H1, SHMT2, SLC25A39, NIT2, ZBTB20, PHKB, POLR3K, PSMC3, NUP98, PSMA5, TIMM50, GID8, DBF4, ADAMDEC1, EXOSC5, SRSF3, HSPD1, LMBR1, P2RX4, NOTCH4, NHP2, SYNE3, NOX1, SLC39A10, ASNSD1, ATIC, ODC1, TSN, PPAT, DAP3, XKR4, NRP2, NFE2L3, CASC3, SSX2IP, PSMF1, ISG20L2, INTS13, ACLY, KDM3B, CELF2, WDR3, RAD23A, SELENBP1, PMM2, PFDN4, SST, AMD1, MAK16, PSMD2, HPGD, GAR1, GLA, PRDX2, APTX, CREBL2, SF3B3, SASH1, ADSL, NCAPG2, GINS1, NELFE, BCAR3, MRPS23, CDKN3, NEK6, SAAL1, RPF2, GRAMD1C, CCT8, RPE, FIRRM, CDC20, PES1, METTL13, CDH3, ILF3, MELK, MRPL17, COPZ1, XPO4, EIF6, PWP1, C1orf115, CLMP, MCTS1, PAG1, CRY2, KIF9, ARHGAP27, MRPL10, LARP1, TTC27, RUVBL1, SPDL1, SUCO, ATAD2, MMP12, BCCIP, SSR1, TOMM34, EPRS1, SRPRB, MRPS17, MSH6, EIF5B, DLAT, FBXO21, POLR3C, RFC4, TRIM37, CAPRIN1, FTSJ1, SEC23IP, TARDBP, B3GAT2, NUP107, SSPN, EME1, PSMB2, LSM2, RRM2, GNB1, NANP, ATP6AP1, NOVA1, CKAP5, CDC123, EIF4A1, OGN, CCT5, C4BPA, GMPS, ENC1, SECTM1, PDZD2, JPT1, DNM1L, SLC7A1, TPH1, ILF2, NOP16, MRPL42, GYPC, SRPRA, SRXN1, CETN2, SAE1, RAC1, DDR1, ABCA1, GCN1, EIF5A2, PIAS3, SRM, ENTPD5, TMEM70, NFATC4, DDX1, DYNC1I2, HNRNPC, TULP4, DNAAF5, KARS1, USP14, NUP35, NONO, ENO1, CSE1L, LEAP2, SORD, EIF2S2, FANCI, GNAI3, HEATR1, PSMG1, GLRX3, SLIT2, NAE1, CUL4A, AP2B1, PNPO, UBE2T, NEBL, HSP90AB1, MRPL4, PDIA6, TUBG1, ETF1, COPRS, UTP25, APPBP2, PSME4, MYC, ZBTB16, ELAVL1, TTL, PCID2, UMPS, USP10, MAMDC2, SNRPD3, SPARCL1, NPM1, NOC3L, SNU13, NDC1, SLC35B3, PGPEP1, GUCA2B, IPO7, YWHAZ, CPSF3, B3GALT4, RBBP7, GTPBP4, PSME3, EXOSC7, ARMC10, PRPF31, IPO5
